Paper: PMC9861916
Source: Rummagene, which extracts columns of genes from supplementary tables. Genes are given as human symbols even where the study used another organism, and not in the table's order.

Column: ijms-24-01455.nxml--Gene_Symbol
Caption: and reference genes (Gapdh, Bactin and Ppia) used in our study are listed in **Table 9**  Primers used for the RTqPCRGAPDHBACTINPPIAFASNACACACEBPAPPARGFABP4PLIN1RARRES2NAMPTADIPOQRETN
Genes (12): ACACA, ADIPOQ, CEBPA, FABP4, FASN, GAPDH, NAMPT, PLIN1, PPARG, PPIA, RARRES2, RETN
